Gene lists read by software from the paper's tables and supplementary files (Rummagene). Names were converted to human gene symbols, whatever the organism studied; row order is not kept.

Genes (5): CCL2, CXCL10, ICAM1, IL6, VEGFA
Column: 12886_2020_Article_1421.nxml--Cytokines
Caption: with the extent of retinal exudation and ERD. The results were shown in Table **3**  Association of aqueous humour cytokine concentrations with the extent of retinal exudation and exudative retinal detachmentrVEGFIL-6IL-8MCP-1MIP-1αIP-10VCAM-1ICAM-1

Paper: PMC7201955
